Paper: PMC8639846
Gene lists read by software from the paper's tables and supplementary files (Rummagene). Names were converted to human gene symbols, whatever the organism studied; row order is not kept.

Column: 41598_2021_Article_2651.nxml--Variables
Caption: this patient cohort, age and gender are not significantly associated with overall survival (Table **1**)  A list of 13 leading genes significantly associated with overall survivalHRGender male (%)Age at presentation (year)Gene expression levelsASIC2DLL1FAM124AKCNC3MPP1PCDHGA2RGNRPS2P5SH3RF1SLC16A4SLC22A17TMEM131LTRPM3
Genes (13): RGN SLC22A17 SLC16A4 PCDHGA2 TMEM131L MPP1 KCNC3 SH3RF1 HR DLL1 FAM124A TRPM3 ASIC2
